Paper: PMC7163092
Source: Rummagene, which extracts columns of genes from supplementary tables. Genes are given as human symbols even where the study used another organism, and not in the table's order.

Column: CAM4-9-2868.nxml--Gene_pair1
Caption: our study. The TCGA dataset was randomly split into a training dataset (n = **2**)  Information on the 33 IRGPsGHROGNIFI30KLRK1NTF3IGF1NCR1FASLGSEMA3CPIK3R1PDCD1MPLRELBSOS2TNFRSF10DPLXNA1STC1PLXNA2IL5SPP1SHC2SEMA3AMTNR1APRKCGSH3BP2TGFBR3NR6A1
Genes (26): GMFB, ADM2, ARTN, IL33R, LTB4R2, GPR17, CALCR, GHR, KITLG, CD1C, EPOR, AMHR2, CXCL5, IL15RA, CXCL1, LECT2, CHGA, CCR3, GIP, FYN, CD1A, IL18RAP, CDK4, EDN1, CTSE, IL5

Column: CAM4-9-2868.nxml--Gene_pair2
Genes (27): PIK3R1, NCR1, RELB, TGFBR3, IGF1, PLXNA1, OGN, TNFRSF10D, SEMA3C, PRKCG, SOS2, IFI30, PDCD1, STC1, SEMA3A, GHR, SHC2, MPL, SPP1, KLRK1, IL5, PLXNA2, FASLG, MTNR1A, SH3BP2, NR6A1, NTF3
